Gene lists read by software from the paper's tables and supplementary files (Rummagene). Names were converted to human gene symbols, whatever the organism studied; row order is not kept.

Genes (9): SLC27A3 SLC27A4 ACSL1 CD36 SLC27A5 FASN SLC27A2 SLC27A1 ACSL3
Column: 98409.nxml-Table_2-Gene

Paper: PMC11664611
